Paper: PMC11623383
Gene lists read by software from the paper's tables and supplementary files (Rummagene). Names were converted to human gene symbols, whatever the organism studied; row order is not kept.

Column: op-20-1523.nxml-TABLE_A1-Gene_Symbol
Genes (522): ABL1, ABL2, ABRAXAS1, ACVR1, ACVR1B, ADGRA2, AKT1, AKT2, AKT3, ALK, ALOX12B, AMER1, ANKRD11, ANKRD26, APC, AR, ARAF, ARFRP1, ARID1A, ARID1B, ARID2, ARID5B, ASXL1, ASXL2, ATM, ATR, ATRX, AURKA, AURKB, AXIN1, AXIN2, AXL, B2M, BAP1, BARD1, BBC3, BCL10, BCL2, BCL2L1, BCL2L11, BCL2L2, BCL6, BCOR, BCORL1, BCR, BIRC3, BLM, BMPR1A, BRAF, BRCA1, BRCA2, BRD4, BRIP1, BTG1, BTK, CALR, CARD11, CASP8, CBFB, CBL, CCN6, CCND1, CCND2, CCND3, CCNE1, CD274, CD276, CD74, CD79A, CD79B, CDC73, CDH1, CDK12, CDK4, CDK6, CDK8, CDKN1A, CDKN1B, CDKN2A, CDKN2B, CDKN2C, CEBPA, CENPA, CHD2, CHD4, CHEK1, CHEK2, CIC, COP1, CREBBP, CRKL, CRLF2, CSF1R, CSF3R, CSNK1A1, CTCF, CTLA4, CTNNA1, CTNNB1, CUL3, CUX1, CXCR4, CYLD, DAXX, DCUN1D1, DDR2, DDX41, DHX15, DICER1, DIS3, DNAJB1, DNMT1, DNMT3A, DNMT3B, DOT1L, E2F3, EED, EGFL7, EGFR, EIF1AX, EIF4A2, EIF4E, ELOC, EML4, EMSY, EP300, EPCAM, EPHA3, EPHA5, EPHA7, EPHB1, ERBB2, ERBB3, ERBB4, ERCC1, ERCC2, ERCC3, ERCC4, ERCC5, ERG, ERRFI1, ESR1, ETS1, ETV1, ETV4, ETV5, ETV6, EWSR1, EZH2, FANCA, FANCC, FANCD2, FANCE, FANCF, FANCG, FANCI, FANCL, FAS, FAT1, FBXW7, FGF1, FGF10, FGF14, FGF19, FGF2, FGF23, FGF3, FGF4, FGF5, FGF6, FGF7, FGF8, FGF9, FGFR1, FGFR2, FGFR3, FGFR4, FH, FLCN, FLI1, FLT1, FLT3, FLT4, FOXA1, FOXL2, FOXO1, FOXP1, FRS2, FUBP1, FYN, GABRA6, GATA1, GATA2, GATA3, GATA4, GATA6, GEN1, GID4, GLI1, GNA11, GNA13, GNAQ, GNAS, GPS2, GREM1, GRIN2A, GRM3, GSK3B, H1-2, H2BC5, H3-3A, H3-3B, H3-4, H3-5, H3C1, H3C10, H3C11, H3C12, H3C13, H3C14, H3C15, H3C2, H3C3, H3C4, H3C6, H3C7, H3C8, HGF, HLA-A, HLA-B, HLA-C, HNF1A, HNRNPK, HOXB13, HRAS, HSD3B1, HSP90AA1, ICOSLG, ID3, IDH1, IDH2, IFNGR1, IGF1, IGF1R, IGF2, IKBKE, IKZF1, IL10, IL7R, INHA, INHBA, INPP4A, INPP4B, INSR, IRF2, IRF4, IRS1, IRS2, JAK1, JAK2, JAK3, JUN, KAT6A, KDM5A, KDM5C, KDM6A, KDR, KEAP1, KEL, KIF5B, KIT, KLF4, KLHL6, KMT2A, KMT2B, KMT2C, KMT2D, KRAS, LAMP1, LATS1, LATS2, LMO1, LRP1B, LYN, LZTR1, MAGI2, MALT1, MAP2K1, MAP2K2, MAP2K4, MAP3K1, MAP3K13, MAP3K14, MAP3K4, MAPK1, MAPK3, MAX, MCL1, MDC1, MDM2, MDM4, MED12, MEF2B, MEN1, MET, MGA, MITF, MLH1, MLLT3, MPL, MRE11, MSH2, MSH3, MSH6, MST1, MST1R, MTOR, MUTYH, MYB, MYC, MYCL, MYCN, MYD88, MYOD1, NAB2, NBN, NCOA3, NCOR1, NEGR1, NF1, NF2, NFE2L2, NFKBIA, NKX2-1, NKX3-1, NOTCH1, NOTCH2, NOTCH3, NOTCH4, NPM1, NRAS, NRG1, NSD1, NTRK1, NTRK2, NTRK3, NUP93, NUTM1, PAK1, PAK3, PAK5, PALB2, PARP1, PAX3, PAX5, PAX7, PAX8, PBRM1, PDCD1, PDCD1LG2, PDGFRA, PDGFRB, PDK1, PDPK1, PGR, PHF6, PHOX2B, PIK3C2B, PIK3C2G, PIK3C3, PIK3CA, PIK3CB, PIK3CD, PIK3CG, PIK3R1, PIK3R2, PIK3R3, PIM1, PLCG2, PLK2, PMAIP1, PMS1, PMS2, PNRC1, POLD1, POLE, PPARG, PPM1D, PPP2R1A, PPP2R2A, PPP6C, PRDM1, PREX2, PRKAR1A, PRKCI, PRKDC, PRKN, PRSS8, PTCH1, PTEN, PTPN11, PTPRD, PTPRS, PTPRT, QKI, RAB35, RAC1, RAD21, RAD50, RAD51, RAD51B, RAD51C, RAD51D, RAD52, RAD54L, RAF1, RANBP2, RARA, RASA1, RB1, RBM10, RECQL4, REL, RET, RHEB, RHOA, RICTOR, RIT1, RNF43, ROS1, RPS6KA4, RPS6KB1, RPS6KB2, RPTOR, RUNX1, RUNX1T1, RYBP, SDHA, SDHAF2, SDHB, SDHC, SDHD, SETBP1, SETD2, SF3B1, SH2B3, SH2D1A, SHQ1, SLIT2, SLX4, SMAD2, SMAD3, SMAD4, SMARCA4, SMARCB1, SMARCD1, SMC1A, SMC3, SMO, SNCAIP, SOCS1, SOX10, SOX17, SOX2, SOX9, SPEN, SPOP, SPTA1, SRC, SRSF2, STAG1, STAG2, STAT3, STAT4, STAT5A, STAT5B, STK11, STK40, SUFU, SUZ12, SYK, TAF1, TBX3, TCF3, TCF7L2, TENT5C, TERT, TET1, TET2, TFE3, TFRC, TGFBR1, TGFBR2, TMEM127, TMPRSS2, TNFAIP3, TNFRSF14, TOP1, TOP2A, TP53, TP63, TRAF2, TRAF7, TSC1, TSC2, TSHR, U2AF1, VEGFA, VHL, VTCN1, WT1, XIAP, XPO1, XRCC2, YAP1, YES1, ZBTB2, ZBTB7A, ZFHX3, ZNF217, ZNF703, ZRSR2

Column: op-20-1523.nxml-TABLE_A2-Gene_Symbol
Genes (50): ABL1, AKT1, AKT3, ALK, AR, AXL, BRAF, CCND1, CDK4, CDK6, CTNNB1, DDR2, EGFR, ERBB2, ERBB3, ERBB4, ERG, ESR1, ETV1, FGFR1, FGFR2, FGFR3, FGFR4, GNA11, GNAQ, HRAS, IDH1, IDH2, JAK1, JAK2, JAK3, KIT, KRAS, MAP2K1, MAP2K2, MET, MTOR, MYC, MYCN, NRAS, NTRK1, NTRK2, NTRK3, PDGFRA, PIK3CA, PPARG, RAF1, RET, ROS1, SMO
